Paper: PMC9127998
Source: Rummagene, which extracts columns of genes from supplementary tables. Genes are given as human symbols even where the study used another organism, and not in the table's order.

Column: fmolb-09-875208.nxml--Genes_activated_by_p53
Caption: and DNA repair. The effect of p53 interaction with these genes is summarized in **Table 1**  Genes transcriptionally activated by p53 and their functionsDDB21XPC1RRM2BBAXAPAF1DRAM1ULK1CDKN1AGADD45a
Genes (6): BAX, CDKN1A, APAF1, ULK1, DRAM1, RRM2B
